Paper: PMC8546870
Source: Rummagene, which extracts columns of genes from supplementary tables. Genes are given as human symbols even where the study used another organism, and not in the table's order.

Column: v1.xml-Table_2-Upstream_Regulator
Genes (15): CSF3, TGM2, EHF, IL22, DDX5, MRTFB, MRTFA, SIRT2, HNF4A, TCL1A, TNF, TRAF3IP2, NOS2, SAFB, IFNG
